Paper: PMC5739773
Gene lists read by software from the paper's tables and supplementary files (Rummagene). Names were converted to human gene symbols, whatever the organism studied; row order is not kept.

Column: oncotarget-08-106778.nxml--Genes
Caption: Surgically resected lung tissue was snap-frozen in optimal cutting temperature medium. Bronchoalveolar cells (∼1**5**)  qRT-PCR gene-specific primers (Life Technologies)TFRCTBP18SESR1ESR2CYP11B1CYP17A1CYP21CYP19HSD3B1HSD17B1HSD17B3HSD17B7CYP1B1CYP1A1GSTM1GSTA4GSTT1NQO1COMT
Genes (19): GSTT1 CYP11B1 CYP21A2 TBP HSD17B1 CYP19A1 HSD17B7 HSD17B3 GSTM1 CYP1B1 TFRC HSD3B1 ESR1 CYP1A1 COMT NQO1 ESR2 GSTA4 CYP17A1
